Paper: PMC11608502
Source: Rummagene, which extracts columns of genes from supplementary tables. Genes are given as human symbols even where the study used another organism, and not in the table's order.

Column: 40104_2024_1114_MOESM1_ESM.docx-1-Gene
Genes (11): BMP2, DKK2, ETV4, FOXC2, GAPDH, MMP9, NFATC1, RAI2, TNFRSF11B, TNFSF11, TRAF6
